Paper: PMC12537126
Gene lists read by software from the paper's tables and supplementary files (Rummagene). Names were converted to human gene symbols, whatever the organism studied; row order is not kept.

Column: medi-104-e42780-s001.xls-Targets_of_TMYXP-Unnamed_1
Genes (775): ABAT, ABCB1, ABCC1, ABCG2, ABHD6, ACACA, ACACB, ACAD8, ACADM, ACADS, ACE, ACHE, ACOX1, ACP1, ACP3, ACY1, ACY3, ADAM17, ADCY2, ADH1A, ADH1B, ADH1C, ADH4, ADH7, ADIPOQ, ADK, ADORA1, ADORA2A, ADORA2B, ADORA3, ADRA1A, ADRA1B, ADRA1D, ADRA2A, ADRA2B, ADRA2C, ADRB1, ADRB2, ADRB3, AGRN, AHR, AHSA1, AIFM1, AK5, AK9, AKR1B1, AKR1B10, AKR1C1, AKR1C3, AKT1, ALDH1A1, ALDH1A2, ALDH1A3, ALDH1B1, ALDH2, ALDH3B1, ALDH3B2, ALDH7A1, ALOX12, ALOX15, ALOX5, AMN, ANK3, ANKH, ANO9, ANPEP, ANXA1, AP3D1, APLP1, APOA2, APOB, APOE, APOH, APP, APRT, AQP8, AR, AREG, ARRB1, ARRDC3, ARX, ASCL1, ASPA, ATP1A1, ATP1A2, ATP2B4, ATP5F1B, AVPR1A, B4GALT1, BACE1, BACE2, BAD, BAX, BBOX1, BCHE, BCL2, BCL2L1, BHMT2, BIRC5, BRCA1, C3, CA1, CA13, CA2, CA3, CA5A, CA7, CA9, CACNA1B, CACNA1D, CACNA1F, CACNA1S, CACNA2D1, CACNB1, CACNB3, CALB1, CALCA, CALY, CASP3, CASP7, CASP8, CASP9, CAT, CAV1, CAV3, CCL2, CCNA2, CCNB1, CCND1, CCR1, CCR7, CD36, CD40LG, CD81, CDC25A, CDC25B, CDC37, CDC45, CDH8, CDK1, CDK2, CDK4, CDKN1A, CDKN2A, CES1, CES2, CETN1, CETN2, CETP, CFTR, CHDH, CHEK1, CHEK2, CHKA, CHRM1, CHRM2, CHRM3, CHRM4, CHRM5, CHRNA2, CHRNA7, CHRNB2, CHUK, CLDN4, CLN3, CNR1, CNR2, CNTNAP4, COL1A1, COL3A1, COLQ, CPB2, CPT1A, CRLF1, CRP, CRYZ, CTCF, CTNNB1, CTRB1, CTSD, CUBN, CXCL10, CXCL11, CXCL2, CXCL8, CYB5R1, CYB5R3, CYGB, CYP11A1, CYP17A1, CYP19A1, CYP1A1, CYP1A2, CYP1B1, CYP24A1, CYP26A1, CYP26B1, CYP27B1, CYP2B6, CYP2C19, CYP2E1, CYP2R1, CYP3A4, CYP51A1, DAB2IP, DAGLA, DAO, DARS1, DCAF5, DCK, DCT, DGAT1, DGAT2, DGKA, DGKI, DHCR7, DHRS3, DHRS4, DIO1, DLD, DLG4, DMGDH, DNAJC3, DNM3, DNMT1, DNMT3A, DNMT3B, DPP4, DPYD, DRD1, DRD2, DRD3, DRD4, DRD5, DUOX2, E2F1, E2F2, EDN1, EDN2, EGF, EGFR, EGLN1, EGLN2, EIF6, ELK1, ELOVL4, ENPP1, ENPP3, ENPP6, EPHX2, ERBB2, ERBB3, ERO1B, ESR1, ESR2, ESRRG, F12, F2, F2R, F3, F7, FAAH, FABP1, FABP2, FABP3, FABP4, FABP5, FADD, FADS1, FADS2, FAS, FASN, FBP1, FCER1A, FCER1G, FDFT1, FDXR, FFAR1, FFAR4, FGF23, FGFR2, FNTA, FOS, FOSL2, FPGS, FXYD1, FYN, G6PD, GABBR1, GABBR2, GABRA1, GABRA2, GABRA3, GABRA5, GABRA6, GABRB3, GABRR1, GAMT, GATM, GC, GCDH, GCG, GFER, GFI1, GFPT1, GGH, GJA1, GJA5, GLRA1, GLRA3, GOT1, GPBAR1, GPER1, GPR143, GPR55, GPX7, GRIA1, GRIA2, GRIA4, GRIK1, GRIK2, GRIK3, GRIK5, GRIN1, GRIN2A, GRIN2B, GRK2, GRM1, GRM2, GRM3, GRM4, GRM5, GRM6, GRM7, GRM8, GSK3A, GSK3B, GSR, GSTK1, GSTM1, GSTM2, GSTP1, GUCY1B1, GUK1, HAO1, HAS2, HDAC3, HELLS, HIF1A, HK2, HMGCR, HMOX1, HRH1, HRH2, HRH3, HRH4, HSD11B1, HSD11B2, HSD17B1, HSD17B3, HSD3B1, HSD3B2, HSF1, HSP90AB1, HSPA5, HSPB1, HTR1A, HTR1B, HTR1D, HTR2A, HTR2B, HTR2C, HTR3A, ICAM1, IDO1, IFNG, IGF1, IGF2, IGFBP3, IKBKB, IL10, IL13, IL1A, IL1B, IL2, IL4, IL4I1, IL6, IMPDH1, IMPDH2, INS, INSR, IRF1, IRX5, ITGAL, IVD, IYD, JUN, KANK2, KCNA1, KCNA10, KCNA2, KCNA3, KCNA4, KCNA5, KCNA6, KCNA7, KCNB1, KCNB2, KCNC1, KCNC2, KCNC3, KCND1, KCND2, KCND3, KCNE2, KCNE5, KCNH2, KCNIP2, KCNJ11, KCNK4, KCNMA1, KCNQ1, KDM1A, KDM2A, KDM3A, KDM5C, KDM6B, KDR, KL, KLF7, KMO, KYNU, LANCL2, LCK, LDLR, LEF1, LEP, LIG4, LRAT, LRRC4B, LRRK2, LTA4H, LTB4R, LYZ, MAGI2, MAOA, MAOB, MAP2, MAP3K14, MAP3K15, MAPK1, MAPK10, MAPK14, MAPK3, MAPK8, MC4R, MCL1, MDM2, MED1, MET, MGLL, MGMT, MIP, MMAA, MMAB, MMACHC, MMP1, MMP10, MMP13, MMP2, MMP3, MMP8, MMP9, MMUT, MPEG1, MPL, MPO, MT-ND6, MTNR1A, MTNR1B, MTR, MTRR, MTTP, MYC, NAT1, NAT2, NAV2, NCF1, NCOA1, NCOA2, NCOA3, NFE2L2, NFIB, NFKB1, NFKBIA, NKX2-1, NKX3-1, NLGN1, NOS1, NOS2, NOS3, NOTUM, NOX1, NPC1L1, NPEPPS, NPPA, NQO1, NQO2, NR0B1, NR0B2, NR1H2, NR1H3, NR1H4, NR1I2, NR1I3, NR3C1, NR3C2, NRG1, NRXN1, NRXN2, NRXN3, NT5C2, NUDT1, NUDT12, NUDT2, NUDT3, NUDT4, NUF2, OAT, OCA2, ODC1, OLR1, OPRD1, OPRK1, OPRM1, OXT, OXTR, PAH, PAM, PARP1, PAWR, PAX5, PAX7, PAXBP1, PCNA, PCOLCE, PDE10A, PDE3A, PDE4A, PDE4B, PDE4D, PEPD, PFKFB3, PGR, PHF8, PHKG2, PIK3CG, PIM1, PKIA, PLA2G1B, PLA2G4A, PLAT, PLAU, PLB1, PLG, PLIN5, PML, PNP, POLA1, POLB, POLD1, POLE, POLG, PON1, POR, PPARA, PPARD, PPARG, PPARGC1B, PPM1B, PPP1CC, PPP2CA, PPP2CB, PPP3CA, PREP, PRKAB1, PRKCA, PRKCB, PRKCD, PRKCE, PRKCG, PRKCH, PRKCQ, PRKDC, PRLR, PRSS1, PRSS12, PSMD3, PTEN, PTGDR2, PTGER1, PTGER2, PTGER3, PTGER4, PTGES, PTGFR, PTGIR, PTGS1, PTGS2, PTPN1, PTPN11, PTPN13, PTPN2, PTPN3, PTPN4, PTPN6, PTPRC, PTPRF, RAB3A, RAF1, RAPGEF2, RARA, RARB, RARG, RASA1, RASSF1, RB1, RBP1, RBP3, RDH11, RDH12, RDH13, RDH14, RDH5, RDH8, RELA, REN, RETSAT, RGS2, RLBP1, RNASE1, RNASE2, RNASE4, RNASE8, RNF207, RNPEP, RORA, RORB, RORC, RUNX1T1, RUNX2, RXRA, RXRB, RXRG, RYR3, S100G, SAE1, SCD, SCGB1A1, SCN10A, SCN1A, SCN5A, SEC14L2, SEC14L3, SEC14L4, SEC61B, SELE, SERPINA6, SERPINB7, SERPINE1, SHANK3, SHBG, SHH, SHMT1, SI, SIGMAR1, SIRT1, SIRT2, SIRT3, SIRT4, SIX3, SLC16A1, SLC17A7, SLC1A1, SLC1A2, SLC22A6, SLC26A3, SLC26A6, SLC2A4, SLC34A1, SLC44A4, SLC5A7, SLC6A1, SLC6A11, SLC6A12, SLC6A13, SLC6A2, SLC6A3, SLC6A4, SLC8A1, SLPI, SNAI1, SNAI2, SNTG2, SNW1, SOAT1, SOAT2, SOD1, SORCS3, SOX15, SOX9, SPARC, SPP1, SQLE, SRD5A1, SRD5A2, SRD5A3, SREBF1, SREBF2, STAT1, STAT3, STX1A, SULT1E1, SUMO1, TACR1, TACR2, TAOK1, TAOK2, TBXAS1, TCAF1, TCAF2, TCF3, TCN1, TERT, TFAP2C, TGFB1, TH, THBD, TNF, TOP1, TOP2A, TOP2B, TOX3, TP53, TPH1, TPM1, TPO, TRDMT1, TRIM24, TRPA1, TRPM8, TRPV1, TUBB1, TXNRD1, TYMS, TYR, TYRP1, UCHL1, UGT1A1, UGT2B7, UHRF1, UHRF2, USP7, VCAM1, VCP, VDR, VEGFA, VKORC1, WNT4, WNT5A, XDH, XIAP, ZP3, ZPR1

Column: medi-104-e42780-s001.xls-Targets_of_CHD-Unnamed_1
Genes (1953): A2M, AARS2, ABCA1, ABCA12, ABCA3, ABCA4, ABCA7, ABCB1, ABCB11, ABCB4, ABCC1, ABCC2, ABCC6, ABCC8, ABCC9, ABCG1, ABCG2, ABCG5, ABCG8, ABHD5, ABL1, ABO, ACAD9, ACADM, ACADS, ACADVL, ACAN, ACE, ACE2, ACHE, ACKR1, ACP1, ACP5, ACTA1, ACTA2, ACTC1, ACTG1, ACTN2, ACTN4, ACVR1, ACVR2B, ACVRL1, ADA, ADA2, ADAM10, ADAM17, ADAMTS10, ADAMTS13, ADAMTS3, ADAMTS4, ADAMTS7, ADAMTS9, ADAMTSL1, ADAR, ADCY10, ADCY5, ADD1, ADGRV1, ADH1B, ADH1C, ADIPOQ, ADIPOR1, ADM, ADNP, ADORA1, ADORA2A, ADRA2B, ADRA2C, ADRB1, ADRB2, ADRB3, AFF4, AGER, AGK, AGL, AGPAT2, AGRN, AGT, AGTR1, AGTR2, AHDC1, AHR, AHSG, AHSP, AIF1, AIFM1, AIP, AIRE, AKAP10, AKAP13, AKAP9, AKR1B1, AKT1, AKT2, AKT3, ALB, ALDH1A2, ALDH2, ALDH7A1, ALK, ALMS1, ALOX15, ALOX5, ALOX5AP, ALPK3, ALPL, AMPD1, ANG, ANGPT1, ANGPT2, ANGPTL3, ANGPTL4, ANK1, ANK2, ANK3, ANKH, ANKRD1, ANKRD11, ANKRD26, ANKS6, ANO5, ANXA1, ANXA11, ANXA5, AOC3, AOPEP, AP3B1, APC, APLN, APLNR, APOA1, APOA2, APOA4, APOA5, APOB, APOC1, APOC2, APOC3, APOD, APOE, APOH, APOL1, APP, AQP1, AQP4, AR, ARF1, ARG1, ARHGAP31, ARHGEF10, ARID1A, ARID1B, ARID2, ARMS2, ARSA, ARSB, ARVCF, ASAH1, ASCL1, ASPN, ASXL1, ATG16L1, ATG5, ATG7, ATIC, ATM, ATN1, ATP1A1, ATP1A2, ATP1A3, ATP1B1, ATP2A2, ATP2B1, ATP5F1D, ATP6AP2, ATP7A, ATRX, ATXN1, ATXN2, ATXN3, AUTS2, AVP, AVPR2, AXIN2, AXL, B2M, B9D2, BACH2, BAG3, BAG5, BANF1, BARD1, BAX, BAZ1B, BBS2, BCHE, BCL2, BCL2L1, BCL7B, BCR, BCS1L, BDKRB2, BDNF, BECN1, BGLAP, BGN, BICC1, BLK, BLM, BLTP1, BMP1, BMP10, BMP2, BMP4, BMP6, BMP7, BMPR1A, BMPR1B, BMPR2, BRAF, BRCA1, BRCA2, BRCC3, BRD4, BRIP1, BSCL2, BSG, BSND, BTD, BTK, BTNL2, BUD23, C1R, C1S, C2, C3, C4A, C4B, C5, C5AR1, C9orf72, CACNA1A, CACNA1C, CACNA1D, CACNA1H, CACNA2D1, CACNB2, CALB2, CALCA, CALCRL, CALM1, CALR, CAMK2D, CAMK2G, CAPN10, CAPN3, CARD14, CARD8, CARD9, CASP1, CASP3, CASP8, CASP9, CASQ2, CASR, CASZ1, CAT, CAV1, CAV3, CAVIN1, CBL, CBS, CCDC39, CCDC40, CCK, CCL11, CCL17, CCL18, CCL2, CCL26, CCL3, CCL4, CCL5, CCN2, CCND1, CCR1, CCR2, CCR3, CCR4, CCR5, CCR6, CCR7, CCT7, CD14, CD163, CD209, CD27, CD274, CD28, CD2AP, CD34, CD36, CD4, CD40, CD40LG, CD44, CD46, CD55, CD59, CD68, CD69, CD79A, CD80, CD86, CD8A, CDC25A, CDC42, CDH1, CDH13, CDH2, CDH23, CDH5, CDK2, CDK5, CDK6, CDK8, CDKAL1, CDKL5, CDKN1A, CDKN1B, CDKN1C, CDKN2A, CDKN2B, CDKN3, CEACAM3, CEBPA, CELA2A, CELSR2, CEP120, CEP164, CEP19, CEP85L, CERS1, CES1, CETP, CFAP53, CFB, CFC1, CFH, CFHR2, CFI, CFP, CFTR, CHAT, CHD3, CHGA, CHI3L1, CHIT1, CHKA, CHKB, CHRM1, CHRM2, CHRM3, CHRNA3, CHRNA7, CHST3, CHUK, CIB1, CIITA, CILP, CITED2, CKB, CKM, CLCN1, CLCN5, CLCN6, CLCN7, CLEC7A, CLIP2, CLN3, CLU, CMA1, CNR1, CNTF, CNTNAP2, COA8, COG2, COL11A2, COL12A1, COL17A1, COL18A1, COL1A1, COL1A2, COL2A1, COL3A1, COL4A1, COL4A2, COL4A3, COL4A4, COL5A1, COL5A2, COL6A1, COL6A2, COL6A3, COL7A1, COLGALT1, COMP, COMT, COQ2, COQ4, COQ8B, CORIN, COX10, COX15, COX4I1, COX5A, COX6B1, CP, CPB2, CPLANE1, CPOX, CPS1, CPT1A, CPT2, CR1, CREB1, CRELD1, CRH, CRP, CRYAA, CRYAB, CS, CSF1, CSF1R, CSF2, CSF3, CSF3R, CSNK2A1, CSRP3, CST3, CSTB, CTC1, CTCF, CTF1, CTLA4, CTNNB1, CTNS, CTSA, CTSB, CTSC, CTSD, CTSG, CTSK, CTSL, CUBN, CX3CL1, CX3CR1, CXCL1, CXCL10, CXCL12, CXCL16, CXCL8, CXCL9, CXCR1, CXCR2, CXCR3, CXCR4, CYBA, CYBB, CYCS, CYLD, CYP11B1, CYP11B2, CYP17A1, CYP19A1, CYP1A1, CYP1A2, CYP1B1, CYP21A2, CYP24A1, CYP27A1, CYP27B1, CYP2C19, CYP2C8, CYP2C9, CYP2D6, CYP2E1, CYP2J2, CYP2R1, CYP3A4, CYP3A5, CYP46A1, CYP4F2, CYP7A1, CYP7B1, DAG1, DBH, DCAF8, DCN, DDAH2, DDIT3, DDR2, DES, DHCR24, DHCR7, DHFR, DICER1, DIO2, DKK1, DKK3, DLD, DLG4, DLL1, DLL4, DMD, DMPK, DNAAF1, DNAAF11, DNAAF4, DNAH11, DNAH5, DNAH8, DNAH9, DNAI1, DNAJC13, DNAJC19, DNAJC30, DNASE1, DNM2, DNMT1, DNMT3A, DNMT3B, DOCK6, DOCK8, DOLK, DPP4, DPP6, DPP9, DPYD, DRC2, DRD1, DRD2, DSC2, DSCAM, DSG1, DSG2, DSP, DTNA, DTNBP1, DUOX2, DYM, DYNC2H1, DYNC2LI1, DYRK1A, DYRK1B, DZIP1L, EBP, ECE1, ECHS1, ECM1, EDN1, EDN2, EDN3, EDNRA, EDNRB, EFEMP1, EFEMP2, EGF, EGFR, EHMT1, EIF2AK2, EIF2AK3, EIF2B2, EIF2B4, EIF4H, ELAC2, ELANE, ELN, EMD, EMILIN1, ENG, ENO1, ENO2, ENPP1, ENTPD1, EP300, EPAS1, EPCAM, EPHB4, EPHX1, EPHX2, EPO, EPOR, EPRS1, ERAP1, ERBB2, ERBB3, ERBB4, ERCC1, ERCC2, ERCC3, ERCC4, ERCC6, ERCC8, ERF, ESR1, ESR2, ETFDH, ETS1, ETV6, EVC, EVC2, EXOSC3, EXT2, EYA1, EYA4, EYS, EZH2, F10, F11, F12, F13A1, F2, F2R, F3, F5, F7, F8, F9, FABP2, FABP3, FABP4, FADD, FADS1, FADS2, FAH, FAM13A, FANCA, FANCC, FANCD2, FANCE, FANCI, FAS, FASLG, FASTKD2, FAT4, FBLN5, FBN1, FBN2, FBXL4, FBXO7, FCGR2A, FCGR2B, FCGR3A, FCGR3B, FCN3, FGA, FGB, FGF1, FGF10, FGF2, FGF21, FGF23, FGFR1, FGFR2, FGG, FH, FHL1, FHL2, FHOD3, FIG4, FKBP10, FKBP1A, FKBP1B, FKBP6, FKRP, FKTN, FLCN, FLI1, FLNA, FLNB, FLNC, FLT1, FLT4, FMR1, FN1, FOS, FOXC1, FOXC2, FOXE3, FOXF1, FOXH1, FOXO1, FOXO3, FOXP1, FOXP3, FOXRED1, FPR1, FRAS1, FTH1, FTL, FTO, FUCA1, FURIN, FUS, FUT2, FXN, G6PC1, G6PD, GAA, GAL, GALC, GALNS, GAMT, GAPDH, GATA1, GATA2, GATA3, GATA4, GATA5, GATA6, GATAD1, GBA1, GBE1, GC, GCG, GCH1, GCK, GCKR, GCLC, GCLM, GDF1, GDF15, GDF2, GDNF, GFAP, GFER, GGCX, GGT1, GH1, GHR, GHRL, GIGYF2, GJA1, GJA4, GJA5, GJC1, GJC2, GLA, GLB1, GLIS2, GLP1R, GLUL, GMPPB, GNA11, GNAI2, GNAQ, GNAS, GNB2, GNB3, GNE, GNPTAB, GNS, GP1BA, GP1BB, GP6, GPC3, GPD1, GPD1L, GPIHBP1, GPT, GPX1, GPX3, GRIA1, GRIN1, GRK1, GRK2, GRK5, GRN, GSK3A, GSK3B, GSN, GSR, GSTM1, GSTM3, GSTP1, GSTT1, GTF2I, GTF2IRD1, GTF2IRD2, GUCY1A1, GUSB, GYG1, GYPA, GYS1, GZMB, H2AC18, HABP2, HADH, HADHA, HADHB, HAL, HAMP, HAND1, HAND2, HAVCR1, HBA1, HBA2, HBB, HBEGF, HBG2, HCN4, HCRT, HDAC1, HDAC2, HDAC4, HDAC6, HDAC8, HDAC9, HEY2, HFE, HGD, HGF, HGSNAT, HHEX, HIF1A, HINT1, HIRA, HJV, HLA-A, HLA-B, HLA-C, HLA-DPA1, HLA-DPB1, HLA-DQA1, HLA-DQB1, HLA-DRB1, HLA-G, HMCN1, HMGB1, HMGCL, HMGCR, HMOX1, HNF1A, HNF1B, HNF4A, HNRNPA1, HNRNPA2B1, HP, HRAS, HRC, HRH1, HS3ST1, HSD11B1, HSD11B2, HSD17B10, HSP90AA1, HSPA1A, HSPA1B, HSPA4, HSPA5, HSPA8, HSPB1, HSPB2, HSPB3, HSPB7, HSPB8, HSPD1, HSPG2, HTR1A, HTR1B, HTR2A, HTR2B, HTR3A, HTRA1, HTRA2, HTT, HYAL1, HYDIN, IAH1, IAPP, ICAM1, ICOSLG, IDH1, IDH2, IDO1, IDS, IDUA, IFIH1, IFNA1, IFNA2, IFNAR2, IFNB1, IFNG, IFNGR1, IFNGR2, IFT140, IFT172, IFT27, IFT52, IFT56, IFT74, IFT81, IFT88, IGF1, IGF1R, IGF2, IGF2R, IGFBP1, IGFBP2, IGFBP3, IGFBP7, IKBKB, IKBKG, IKZF1, IL10, IL11, IL12A, IL12B, IL12RB1, IL13, IL15, IL16, IL17A, IL17F, IL17RA, IL18, IL18BP, IL18R1, IL18RAP, IL19, IL1A, IL1B, IL1R1, IL1RAPL2, IL1RN, IL2, IL21, IL22, IL23A, IL23R, IL2RA, IL2RB, IL3, IL33, IL33R, IL36RN, IL37, IL4, IL4R, IL5, IL6, IL6R, IL6ST, IL7, IL7R, IL9, INF2, INPP5B, INPP5E, INS, INSR, IPO8, IRAK1, IRAK4, IRF1, IRF4, IRF5, IRF8, IRGM, IRS1, IRS2, ISL1, ITCH, ITGA2, ITGA2B, ITGA3, ITGA4, ITGAL, ITGAM, ITGB1, ITGB2, ITGB3, ITIH4, ITLN1, ITPKC, ITPR1, ITPR3, JAG1, JAK2, JCAD, JPH2, JPH3, JUN, JUP, KALRN, KANSL1, KAT5, KAT6B, KCNA5, KCND2, KCND3, KCNE1, KCNE2, KCNE5, KCNH2, KCNIP2, KCNJ1, KCNJ11, KCNJ2, KCNJ5, KCNJ8, KCNK3, KCNMA1, KCNN4, KCNQ1, KDM6A, KDR, KIAA0586, KIF1A, KIF6, KIT, KITLG, KL, KLF1, KLF4, KLK3, KLKB1, KMT2A, KNG1, KRAS, KRIT1, KRT18, KRT5, LAMA2, LAMA3, LAMA4, LAMA5, LAMB2, LAMB3, LAMC2, LAMP1, LAMP2, LARGE1, LBR, LCAT, LCK, LCN2, LDB3, LDHA, LDLR, LDLRAP1, LEP, LEPR, LGALS2, LGALS3, LIF, LIFR, LIG4, LIMK1, LIPA, LIPC, LIPE, LIPG, LIPH, LITAF, LMNA, LMNB1, LMNB2, LMOD1, LMOD2, LMX1B, LOX, LPA, LPL, LRBA, LRP1, LRP2, LRP5, LRP6, LRP8, LRPPRC, LRRC37A2, LRRC56, LTA, LTBP1, LTBP2, LTBP3, LTBP4, LTF, LZTR1, M6PR, MADD, MAF, MAGI2, MAN2B1, MAOA, MAOB, MAP1B, MAP2K1, MAP2K2, MAP3K5, MAP3K7, MAPK1, MAPK10, MAPK14, MAPK3, MAPK8, MAPT, MARS1, MASP2, MATR3, MB, MBL2, MBTPS2, MC2R, MC4R, MCPH1, MCTP2, MDM2, MECP2, MED12, MED13L, MED25, MEF2A, MEF2C, MEFV, MEGF8, MEN1, MERTK, MET, METTL27, MFAP5, MFN2, MGP, MIA3, MIB1, MICA, MICU1, MIF, MIPEP, MITF, MKI67, MKKS, MLC1, MLX, MLXIPL, MLYCD, MMACHC, MME, MMP1, MMP12, MMP13, MMP14, MMP2, MMP21, MMP3, MMP7, MMP8, MMP9, MMUT, MPL, MPO, MPV17, MRAS, MRE11, MSH2, MSH3, MSH6, MSR1, MST1, MSTN, MSX2, MT-ATP6, MT-CO1, MT-CO2, MT-CO3, MT-CYB, MT-ND1, MT-ND2, MT-ND3, MT-ND4, MT-ND5, MT-ND6, MTFMT, MTHFD1, MTHFR, MTOR, MTR, MTRR, MTTP, MUC1, MUC16, MUC5B, MVK, MYBPC1, MYBPC3, MYC, MYCN, MYD88, MYH10, MYH11, MYH6, MYH7, MYH7B, MYH9, MYL2, MYL3, MYL4, MYLK, MYLK2, MYO5B, MYO7A, MYO9B, MYOC, MYOCD, MYOM2, MYOT, MYOZ2, MYPN, MYRF, NAGA, NAGLU, NAMPT, NAT2, NBN, NCAM1, NCF1, NCF2, NCF4, NDE1, NDP, NDUFA1, NDUFA13, NDUFA6, NDUFAF2, NDUFAF3, NDUFAF5, NDUFAF6, NDUFAF8, NDUFB11, NDUFB3, NDUFC2, NDUFS1, NDUFS2, NDUFS3, NDUFS4, NDUFS7, NDUFS8, NDUFV1, NDUFV2, NEB, NEBL, NEDD4L, NEFL, NEK8, NEK9, NES, NEU1, NEXN, NF1, NF2, NFAT5, NFATC1, NFE2L2, NFKB1, NFKBIA, NGF, NGFR, NHLRC1, NIPA1, NIPBL, NIPSNAP3B, NKX2-5, NKX2-6, NLRP1, NLRP12, NLRP3, NOD1, NOD2, NODAL, NOS1, NOS1AP, NOS2, NOS3, NOTCH1, NOTCH2, NOTCH3, NOTCH4, NOX1, NOX4, NPC1, NPC1L1, NPC2, NPHS1, NPHS2, NPPA, NPPB, NPPC, NPR1, NPR2, NPR3, NPY, NQO1, NR1H2, NR1H3, NR1H4, NR1I2, NR2E3, NR2F2, NR3C1, NR3C2, NR4A2, NRAS, NRG1, NRG3, NRP1, NRTN, NRXN1, NSD1, NT5E, NTF3, NTRK1, NTRK2, NTRK3, NTS, NUBPL, OAT, ODAD2, ODAD3, OFD1, OGDH, OGG1, OLR1, OPA1, OPRM1, OPTN, OSM, OTC, OXT, OXTR, P2RX7, P2RY12, PACS1, PAH, PALB2, PALLD, PAPPA, PARK7, PARP1, PAX2, PAX6, PCCA, PCCB, PCDH15, PCNA, PCSK1, PCSK9, PDCD1, PDE3A, PDE4A, PDE4D, PDE5A, PDE9A, PDGFA, PDGFB, PDGFRA, PDGFRB, PDHA1, PDPN, PDSS2, PDX1, PDYN, PECAM1, PEPD, PEX1, PEX10, PEX11B, PEX12, PEX13, PEX14, PEX16, PEX19, PEX2, PEX26, PEX3, PEX5, PEX6, PEX7, PF4, PFN1, PGF, PGK1, PGM1, PGM3, PGR, PHACTR1, PHEX, PHKA2, PHKG2, PHOX2B, PHYH, PI4KA, PIEZO1, PIGA, PIK3C2A, PIK3CA, PIK3CG, PIK3R1, PITX2, PKD1, PKD2L1, PKHD1, PKP2, PLA2G10, PLA2G2A, PLA2G4A, PLA2G6, PLA2G7, PLAT, PLAU, PLAUR, PLCE1, PLCG1, PLD1, PLEC, PLG, PLN, PLOD1, PLTP, PLXND1, PMM2, PMP22, PMS2, PNP, PNPLA2, PNPLA3, POGZ, POLG, POLG2, POLGARF, POLR1C, POMC, POMGNT1, POMT1, POMT2, PON1, PON2, PON3, POPDC1, POSTN, POU5F1, PPARA, PPARD, PPARG, PPARGC1A, PPBP, PPIG, PPM1K, PPP1CB, PPP1R17, PPP3CA, PRDM16, PRDM8, PRDX1, PRF1, PRKAA2, PRKACA, PRKACB, PRKAG2, PRKAR1A, PRKCA, PRKCB, PRKCD, PRKCG, PRKCH, PRKCQ, PRKCSH, PRKD1, PRKG1, PRKN, PRL, PRMT7, PROC, PROCR, PROM1, PROS1, PRPF31, PRPS1, PSAP, PSEN1, PSEN2, PSMA6, PSMB8, PSMB9, PSMC3, PSRC1, PTCH1, PTEN, PTGDS, PTGIR, PTGIS, PTGS1, PTGS2, PTH, PTHLH, PTK2, PTPN1, PTPN11, PTPN2, PTPN22, PTPRC, PTX3, PUF60, PYCR1, PYGL, PYGM, QDPR, RAB27A, RAB3GAP1, RAC1, RAC2, RAD50, RAD51, RAD51C, RAF1, RAI1, RANBP2, RARRES2, RASA1, RASA2, RB1, RBCK1, RBM20, RBP4, RBPJ, RELA, REN, RERE, RETN, RFC1, RFC2, RGS6, RHO, RHOA, RHOD, RIGI, RIPK1, RIT1, RLBP1, RMND1, RNASE3, RNASEH2B, RNASEH2C, RNF213, RNLS, ROBO4, ROCK1, RPGR, RPGRIP1L, RPL36A-HNRNPH2, RPL3L, RPS19, RPS26, RPS27A, RRAS, RRM2B, RTEL1, RTN4, RUNX1, RUNX2, RXRA, RYR1, RYR2, RYR3, S100A1, S100A12, S100A8, S100A9, S100B, SAA1, SAA4, SALL1, SAMHD1, SBF2, SCARB1, SCGB1A1, SCN10A, SCN1A, SCN1B, SCN3B, SCN4B, SCN5A, SCN9A, SCNN1A, SCNN1B, SCNN1G, SCO2, SDC1, SDCCAG8, SDHA, SDHB, SDHD, SEC23B, SEC63, SELE, SELENOS, SELL, SELP, SELPLG, SEMA3A, SEMA3C, SEMA3D, SEMA3E, SERPINA1, SERPINA3, SERPINC1, SERPINE1, SERPINF1, SERPINF2, SERPING1, SERPINH1, SETBP1, SETD2, SFRP4, SFTPB, SFTPC, SFTPD, SGCA, SGCB, SGCD, SGCG, SGK1, SGSH, SH2B3, SH2D1A, SHBG, SHC1, SHH, SHOC2, SHOX, SIGMAR1, SIRT1, SIRT3, SIRT6, SKI, SKIC2, SLC10A2, SLC11A1, SLC11A2, SLC12A3, SLC12A4, SLC17A5, SLC19A1, SLC19A2, SLC19A3, SLC1A2, SLC1A3, SLC20A2, SLC22A4, SLC22A5, SLC25A20, SLC25A4, SLC26A1, SLC26A4, SLC29A3, SLC2A1, SLC2A10, SLC2A2, SLC2A3, SLC2A4, SLC2A9, SLC30A8, SLC34A1, SLC34A3, SLC37A4, SLC39A8, SLC40A1, SLC4A1, SLC6A2, SLC6A4, SLC8A1, SLC9A1, SLCO1B1, SLPI, SMAD2, SMAD3, SMAD4, SMAD6, SMAD7, SMAD9, SMARCA4, SMARCAL1, SMC1A, SMO, SMPD1, SNTA1, SOAT1, SOCS1, SOCS3, SOD1, SOD2, SOD3, SORCS1, SORD, SORL1, SORT1, SOS1, SOS2, SOST, SOX17, SOX18, SOX4, SOX9, SP1, SPARC, SPATA7, SPG11, SPG7, SPP1, SPRED1, SPRED2, SPTB, SQSTM1, SRC, SREBF1, SREBF2, SRF, SRSF2, SST, STAP1, STAT1, STAT3, STAT4, STAT5A, STAT5B, STAT6, STK11, STN1, STRA6, STUB1, STX1A, STXBP2, SUFU, SUMF1, SUN2, SURF1, SYK, SYNE1, SYNE2, SYP, TAB2, TAC1, TACO1, TAF1, TAFAZZIN, TAGLN, TAP1, TAP2, TARDBP, TBK1, TBL2, TBX1, TBX18, TBX2, TBX20, TBX21, TBX3, TBX4, TBX5, TCAP, TCF21, TCF7L2, TCIRG1, TCN2, TEK, TERT, TET2, TF, TFAM, TFAP2A, TFAP2B, TFEB, TFPI, TFR2, TG, TGFA, TGFB1, TGFB2, TGFB3, TGFBR1, TGFBR2, TGIF1, TGM2, TH, THBD, THBS1, THBS2, THBS4, THPO, THRB, THSD4, TIA1, TIMP1, TIMP2, TIMP3, TIMP4, TJP1, TK2, TKT, TLL1, TLR1, TLR2, TLR3, TLR4, TLR5, TLR6, TLR7, TLR8, TLR9, TMEM126B, TMEM216, TMEM260, TMEM43, TMPO, TMPRSS2, TNC, TNF, TNFAIP3, TNFRSF11A, TNFRSF11B, TNFRSF1A, TNFRSF1B, TNFRSF8, TNFSF10, TNFSF11, TNFSF12, TNFSF15, TNFSF4, TNNC1, TNNI3, TNNI3K, TNNT1, TNNT2, TNXB, TOMM40, TOP3A, TOR1A, TP53, TPH1, TPI1, TPM1, TPM2, TPM3, TPO, TRAF6, TRDN, TREM2, TREX1, TRIM2, TRIM32, TRPC3, TRPM4, TRPM7, TRPS1, TRPV1, TRPV4, TSC1, TSC2, TSFM, TSHR, TSLP, TSPO, TTN, TTR, TUBB, TUBB4A, TUG1, TULP1, TWIST1, TWNK, TXN, TXNRD2, TYMP, TYMS, TYR, U2AF1, UBAC2, UBE2L3, UCHL1, UCP1, UCP2, UCP3, UFD1, UGT1A1, UMOD, UNC13D, UNC5C, USF1, USP8, UTS2, VAC14, VCAM1, VCAN, VCL, VCP, VDR, VEGFA, VEGFB, VEGFC, VHL, VIM, VIP, VKORC1, VLDLR, VPS13A, VPS13C, VPS33A, VPS37D, VRK1, VTN, VWF, WASHC5, WDPCP, WDR35, WFS1, WNT1, WNT3, WNT5A, WNT9B, WRN, WT1, WWOX, XDH, XIAP, XK, XRCC1, XRCC2, XRCC4, XYLT1, XYLT2, YAP1, YARS2, YWHAQ, YY1, YY1AP1, ZEB2, ZFAT, ZFHX3, ZFPM2, ZIC3, ZMPSTE24, ZNF687

Column: medi-104-e42780-s001.xls-Gut_microbiota_related_targets-Unnamed_2
Genes (111): ACTB, ACTC1, ANGPTL4, APOE, B4GALT1, BCL10, CCL2, CCL20, CCR6, CD2AP, CDK4, CDKN1A, CGN, CLDN1, CLDN14, CLDN4, CLGN, CNKSR3, CPSF2, CXCL1, CXCL10, CXCL5, CXCL6, CXCL8, CXCR3, CXCR6, CYP7A1, DEFB4A, DUOX2, ENO1, F11R, FABP2, FFAR2, FOS, FOXP3, GLP1R, GOT1, GPBAR1, GPT, HCAR2, HDAC3, HK2, HNF4A, IFNG, IKBKE, IL10, IL11, IL12A, IL12B, IL17A, IL18, IL1A, IL1B, IL2, IL22RA2, IL24, IL4, IL5, IL6, IRAK1, IRAK4, ITCH, JUN, JUP, LDHA, LEP, LPA, MAGI3, MAPK1, MAPK14, MGAT3, MGAT4A, MGAT4B, MT-CO1, MUC1, MUC2, MYD88, NFKB1, NR1H4, NR4A2, OCLN, PALS1, PARD6B, PDCD6IP, PGP, PLIN2, PPARG, PRKCZ, PTGER3, PTGS2, RELA, RORA, SLC19A2, SLC19A3, SLC26A3, SLC5A8, SLC9A3, SNAI1, ST6GAL1, TAB2, TGFB1, TJP1, TJP2, TJP3, TLR2, TLR4, TLR5, TLR6, TNF, VCL, VEGFA

Column: medi-104-e42780-s001.xls-Intersection_Targets-Unnamed_1; medi-104-e42780-s001.xls-GM_and_intersection_targets-Unnamed_1
Genes (27): APOE, CCL2, CDKN1A, CXCL10, CXCL8, DUOX2, FABP2, FOS, IFNG, IL10, IL1A, IL1B, IL2, IL4, IL6, JUN, LEP, MAPK1, MAPK14, NFKB1, NR1H4, PPARG, PTGS2, RELA, TGFB1, TNF, VEGFA
